Paper: PMC12692284
Gene lists read by software from the paper's tables and supplementary files (Rummagene). Names were converted to human gene symbols, whatever the organism studied; row order is not kept.

Column: ijms-26-11642.nxml-Table_1-Cytokines
Genes (9): IL7, IL18, IL10, IL1B, IL6, IL4, IL17A, IL11, IL13
